Paper: PMC13683561
Gene lists read by software from the paper's tables and supplementary files (Rummagene). Names were converted to human gene symbols, whatever the organism studied; row order is not kept.

Column: ALZ-22-e71918-s001.pdf-3-Enzyme
Genes (9): METTL21A SMYD3 PRMT3 PRMT6 PRMT8 DNMT3B DNMT1 PRMT7 DNMT3A

Column: ALZ-22-e71918-s001.pdf-4-Unnamed_1
Genes (29): BAIAP3 CCDC28A SEC61A2 CLCN7 LRRN4 HPX PLIN4 C3 FGA PRPF40A MEA1 CIT GFRA2 MAPT NTRK2 MPV17 CORO2A TOP3B PZP HP CCDC136 MARK3 NCBP3 VAV3 PTPN3 SYNJ2 ARHGAP25 CACNG4 SYT6

Column: ALZ-22-e71918-s001.pdf-5-ABCC9
Genes (29): KNG1 ZFAND2B ABCB10 MAN1A2 TSPAN2 CTIF KCNH7 BLTP1 FRMD4A ABCG1 TTC3 NADK BTBD17 SPAST DHX57 CD2AP B4GAT1 GRM8 DVL1 SHANK3 LRRTM1 DDX21 CFH TBC1D10B PLCB4 ICAM1 LSM3 VGF PDE4A

Column: ALZ-22-e71918-s001.pdf-6-SEC63
Genes (12): OLFM3 SLC25A14 CAMKK1 ABCF1 MYBBP1A SYNM AMFR CRMP1 TMEM132A TOR1AIP1 SMARCAL1 MTM1

Column: ALZ-22-e71918-s001.pdf-7-Unnamed_1
Genes (27): CIAO3 SHF ARHGDIB SYT17 RPL32 MEGF9 HLTF LAMA5 MARCKSL1 PLTP H2AC21 AMOT ANXA2 ATP2A3 HSD11B1 GPRIN1 ALS2 EPB41L3 HNRNPF LGALS1 GAN TARBP2 UNC5A VLDLR NUDT19 HMGB2 C17orf75

Column: ALZ-22-e71918-s001.pdf-8-SAP30L
Genes (5): ERBB4 NAAA ATP5MC2 PTMS CNR1

Column: ALZ-22-e71918-s001.pdf-9-Unnamed_1
Genes (25): LGALS3 RPL14 LAMA5 MFAP3L CLSTN3 FKBP1A GH1 ICAM1 PDE10A BORCS5 APOE OSTF1 CAPG CNN1 MDK SLC6A5 CRYM WDR11 AHNAK2 C4B CCDC126 MAN2B1 CLU VTN MPZ

Column: ALZ-22-e71918-s001.pdf-10-LYZ1
Genes (31): SYT17 NECAP2 RBX1 FMO1 SHISA4 PALM3 HCLS1 PTTG1IP TIPE3 EHD2 SIDT1 PDYN SDCBP PSMB8 C17orf75 LYPD1 HPCAL4 PDE2A NSDHL STK4 ANXA2 CTSZ CPNE2 NQO1 GUSB ARHGDIB LAMP1 HYKK FLT1 ABCC4 NCSTN

Column: ALZ-22-e71918-s001.pdf-11-ITGB2
Genes (32): SFN LXN NIPSNAP3B LYRM4 NPL PCYOX1L LRRN1 HEXB CTSD ALS2 EPHX1 ITGAM FDPS PSME2 EPHX2 NPTXR FABP7 SLC14A1 SELENOM DUSP15 DGKG B2M PTGDS ARMCX4 RPL37A LRPAP1 ARPC1B GRN HEXA S100A6 NT5C1A MESD

Column: ALZ-22-e71918-s001.pdf-12-HDDC2
Genes (27): ACY3 S100A13 AK5 KIRREL3 TMEM35A CPLX3 SCPEP1 ANKS1A DGKB PLIN3 RBP1 NAGK MINDY1 UQCR10 SERPINB6 CDH13 DMWD STAT1 LMCD1 GDAP2 TXN CAPNS1 CTSS SDF4 GLDC APOD CALD1

Column: ALZ-22-e71918-s001.pdf-13-Unnamed_1
Genes (30): BCAS1 CCDC136 TACC2 PRPF40A SLC39A7 CIT NOP2 VAV3 MAP6 GFRA2 ZNF638 RBM8A SLC4A1 PRKCQ MAPT ZMAT4 EOGT PIK3R3 DPY30 PWWP3A PDE4A PLCB4 DNM3 BCAS2 MT-CO1 HPX EFR3A MLF2 MEA1 PPP1R9A

Column: ALZ-22-e71918-s001.pdf-14-PPP1R3G
Genes (31): FIP1L1 RNF133 CCDC50 WBP11 YTHDC1 SNAP23 BTBD17 BRK1 NUCLEOLIN TUT7 JPH3 KCNAB3 HNRNPR LSM14A LUZP1 ZFR ZC2HC1A CLCN7 HNRNPUL1 MYBBP1A HNRNPK KIF21A CORO2A DNMT1 ZNF428 SON CDS1 POLDIP3 GIGYF1 TRAF3 TP73

Column: ALZ-22-e71918-s001.pdf-15-UHRF1BP1
Genes (32): SCAPER SNRNP70 CDKN2AIP TTC3 TSPAN2 MAP7D1 OSBPL3 BLTP1 GAR1 NAA38 U2SURP RIOX1 JCAD ABCF2 CHAMP1 ABCG1 TBC1D10B CNTN4 SAFB2 RB1CC1 BNIP3 FAM169A ZC3H18 IL1RAP CTNND1 RALBP1 FNBP1 MTMR3 LSM3 CHGA NUMA1 MECP2

Column: ALZ-22-e71918-s001.pdf-16-HNRNPL
Genes (16): OLFM3 NEMF ABCC9 SLC13A5 SNRPD2 RAPGEF4 AHCTF1 PITPNC1 GPKOW GABBR1 CPSF7 SGIP1 SMARCA4 SMARCAL1 CBARP AMER2

Column: ALZ-22-e71918-s001.pdf-17-Unnamed_1
Genes (24): H4C1 CNN1 NTRK2 PPP1R1B BORCS5 SMC5 MBP PDE10A BAZ1B HP H3-3A ICAM1 CP AHSG ABCB8 CAVIN3 INTS3 MPZ TLCD3B AHNAK2 HPX APLP2 CHD7 OSTF1

Column: ALZ-22-e71918-s001.pdf-18-GDPD5
Genes (29): TBC1D4 C1QA SNUPN ANXA2 ABCD2 ZC3H14 EPHX1 PIANP SNX18 CFH SNX7 PGAM2 MARCKSL1 ABCC4 ACY3 TOP3B DPM3 XDH CALD1 FLT1 NPL LYRM4 DGKG CRYM NUDT2 PALM3 ARPP21 DGKB PDE2A

Column: ALZ-22-e71918-s001.pdf-20-Unnamed_1
Genes (26): PRKCQ RCAN2 BOD1 MTMR3 PCSK1N TNKS SLC17A6 RBM8A SLC38A3 CCDC136 PPP1R3G PLEKHA1 USE1 FRMPD3 MDGA2 KCNT1 ZMAT4 GUF1 NUP214 FAM169A MT-CO1 CASK KCNAB3 PAPSS2 MTPAP CTBS

Column: ALZ-22-e71918-s001.pdf-21-Unnamed_1
Genes (21): MTHFD2 NOL6 MAEA CHGA RIOX1 POLR2D ICE1 DIS3 TUBGCP6 ADGRL3 ORM2 HP PIKFYVE SLC7A11 RSBN1 UBE2E1 PPP6C RPP30 LIG1 TBC1D9 HPX

Column: ALZ-22-e71918-s001.pdf-22-Unnamed_1
Genes (26): RELN ICAM1 CLOCK ECE1 VGF AGAP2 POMT1 RINT1 SIRT1 PICK1 LRRC46 PYM1 MTSS1 CDC37 PDLIM7 CHL1 ILF2 RIC1 DDX41 SMG7 CTSC EID2 PROX1 COBL NAP1L1 ATL3

Column: ALZ-22-e71918-s001.pdf-23-Unnamed_1
Genes (28): OFD1 ZNF787 CEP135 SLITRK5 ECE1 NCSTN CHL1 CFAP36 WDR54 MON1B RIC1 TAPBP POMT1 PICK1 AGAP2 NUDT10 HS1BP3 ICAM1 PRKCSH ZFTRAF1 PROX1 COG4 RFTN1 COBL LRRC46 IMPG2 MTSS1 APP

Column: ALZ-22-e71918-s001.pdf-24-MFSD6
Genes (17): HAGH HSPA2 CD81 NES SHTN1 SYNM PIK3CA POLR1F MCC FXYD6 THG1L IL6ST KATNB1 WDR45 ATXN1 UBXN8 PSMD4

Column: ALZ-22-e71918-s001.pdf-25-Unnamed_1
Genes (19): PPP6C FBXO38 BAIAP2 CLTRN BAHD1 VPS16 RPP30 ACHE PCGF2 ADGRL3 RIMBP2 TJP3 CPSF4 CRIPT RIOX1 ABL2 INO80C NMI PPP1R1B

Column: ALZ-22-e71918-s001.pdf-26-Unnamed_1
Genes (23): GDAP1 STX1A ATR MDN1 SERPINE3 FMN2 CYB5B BICRAL DPY30 UROS STEEP1 NUDT18 SARDH UBASH3B FGF1 PXK AJM1 COLGALT1 NUDT10 DERA ORM2 FMNL2 PCSK1N

Column: ALZ-22-e71918-s001.pdf-27-Unnamed_1
Genes (19): SERPINB5 LPO APOA4 DNASE1 AHSG MB GSTO1 CA3 S100A11 GC APOA1 AFM RBP2 PVALB MUC5AC TTR CKM GSTA2 PGAM2

Column: ALZ-22-e71918-s001.pdf-28-DNAJB14
Genes (30): PTGFRN GSN SLC6A6 ACAD10 SERPINC1 F2 ADH1A ASPN CSNK1D VPS16 DTNB NMI HSPB6 LTF ARHGDIB CRIP1 HSPB1 RFTN2 SERPIND1 APOH GDA COX17 TAGAP GORASP1 NCCRP1 LUM TMSB4X CBX6 ZNF207 FIG4

Column: ALZ-22-e71918-s001.pdf-29-MRPL23
Genes (9): ILF2 GSPT2 SERPINB6 EMC3 AQP5 INMT CST3 DDX41 LYPLAL1
